Paper: PMC11994109
Source: Rummagene, which extracts columns of genes from supplementary tables. Genes are given as human symbols even where the study used another organism, and not in the table's order.

Column: jir-18-4929.nxml-Table_2-Gene_names
Genes (10): CCL2, CXCL8, IL1A, IL1B, IL4, IL6, JUN, RELA, STAT3, TNF
